Paper: PMC7706838
Source: Rummagene, which extracts columns of genes from supplementary tables. Genes are given as human symbols even where the study used another organism, and not in the table's order.

Column: MSB-16-e9813-s003.xlsx-Expansion_screening_Day10vsDay0-EV_Table_4_Expansion_screening_analysis_between_day10_and_day0_by_MAGeCK_package; MSB-16-e9813-s004.xlsx-Maturation_screening_results-EV_Table5_Maturation_screening_analysis_between_Band3_high_H_and_Band3_low_L_population_at_maturation_day3_by_MAGeCK_pakcage
Caption: kinase genes that promote survival and/or proliferation of immature erythroblasts (Fig 5B and Table **EV2**)  Table EV2  Click here for additional data file
Genes (486): AAK1 ABL1 ABL2 ACVR1 ACVR1B ACVR1C ACVR2A ACVRL1 ADCK1 ADCK2 ADCK5 AK1 AK2 AK3 AKT1 AKT2 AKT3 ALK AMHR2 ANKK1 ARAF ATM ATR AURKA AURKB AURKC AXL BCR BLK BMP2K BMPR1A BMPR1B BMPR2 BRAF BRSK1 BRSK2 BTK BUB1 BUB1B CAMK1 CAMK1D CAMK1G CAMK2A CAMK2B CAMK2D CAMK2G CAMK4 CAMKK1 CAMKK2 CAMKV CASK CDC42BPA CDC42BPB CDC42BPG CDC7 CDK1 CDK10 CDK11A CDK11B CDK12 CDK13 CDK14 CDK15 CDK16 CDK17 CDK18 CDK2 CDK20 CDK3 CDK4 CDK5 CDK6 CDK7 CDK9 CDKL1 CDKL2 CDKL3 CDKL4 CDKL5 CHEK1 CHEK2 CHUK CILK1 CIT CLK1 CLK2 CLK3 CLK4 COQ8A COQ8B CSF1R CSK CSNK1A1 CSNK1D CSNK1E CSNK1G1 CSNK1G2 CSNK1G3 CSNK2A1 CSNK2A2 DAPK1 DAPK2 DAPK3 DCLK1 DCLK2 DCLK3 DDR1 DDR2 DMPK DSTYK DYRK1A DYRK1B DYRK2 DYRK3 DYRK4 EEF2K EGFR EIF2AK1 EIF2AK2 EIF2AK3 EIF2AK4 EPHA1 EPHA10 EPHA2 EPHA3 EPHA4 EPHA5 EPHA6 EPHA7 EPHA8 EPHB1 EPHB2 EPHB3 EPHB4 EPHB6 ERBB2 ERBB3 ERBB4 ERN1 FASTK FER FES FGFR1 FGFR2 FGFR3 FGFR4 FGR FLT1 FLT3 FLT4 FRK FYN GAK GCK GRK2 GRK3 GRK4 GRK5 GRK6 GSK3A GSK3B GUCY2D GUCY2F HASPIN HCK HIPK1 HIPK2 HIPK3 HIPK4 HUNK IGF1R IKBKB IKBKE ILK INSR INSRR IRAK1 IRAK2 IRAK3 IRAK4 ITK JAK1 JAK2 JAK3 KALRN KDR KIT KSR1 KSR2 LATS1 LATS2 LCK LIMK1 LIMK2 LMTK1 LMTK2 LMTK3 LRRK1 LRRK2 LTK LYN MAK MAP2K1 MAP2K2 MAP2K3 MAP2K4 MAP2K5 MAP2K6 MAP2K7 MAP3K1 MAP3K10 MAP3K11 MAP3K12 MAP3K13 MAP3K14 MAP3K2 MAP3K20 MAP3K3 MAP3K4 MAP3K5 MAP3K6 MAP3K7 MAP3K8 MAP3K9 MAP4K1 MAP4K3 MAP4K4 MAP4K5 MAPK1 MAPK10 MAPK11 MAPK12 MAPK13 MAPK14 MAPK15 MAPK3 MAPK6 MAPK7 MAPK8 MAPK9 MAPKAPK2 MAPKAPK3 MAPKAPK5 MARK1 MARK2 MARK3 MARK4 MAST1 MAST2 MAST3 MAST4 MASTL MATK MELK MERTK MET MINK1 MKNK1 MKNK2 MLKL MOK MOS MST1R MTOR MUSK MYLK2 MYLK3 MYLK4 MYO3A MYO3B NEK1 NEK10 NEK11 NEK2 NEK3 NEK4 NEK5 NEK6 NEK7 NEK8 NEK9 NIM1K NLK NPR1 NPR2 NRBP1 NRBP2 NRK NTRK1 NTRK2 NTRK3 NUAK1 NUAK2 OBSCN OXSR1 PAK1 PAK2 PAK3 PAK4 PAK5 PAK6 PASK PBK PCNA PDGFRA PDGFRB PDIK1L PDK1 PDK2 PDK3 PDK4 PDPK1 PHKG1 PHKG2 PIK3R4 PIM1 PIM2 PIM3 PINK1 PKMYT1 PKN1 PKN2 PKN3 PLK1 PLK2 PLK3 PLK4 PNCK POLR2A POLR2D POMK PRKAA1 PRKAA2 PRKACA PRKACB PRKACG PRKCA PRKCB PRKCD PRKCE PRKCG PRKCH PRKCI PRKCQ PRKCZ PRKD1 PRKD2 PRKD3 PRKDC PRKG1 PRKG2 PRKX PRP4K PSKH1 PSKH2 PTK2 PTK2B PTK6 PTK7 RAF1 RET RIOK1 RIOK2 RIOK3 RIPK1 RIPK2 RIPK3 RIPK4 RNASEL ROCK1 ROCK2 ROR1 ROR2 ROS1 RPA3 RPL23A RPL9 RPS6KA1 RPS6KA2 RPS6KA3 RPS6KA4 RPS6KA5 RPS6KA6 RPS6KB1 RPS6KB2 RPS6KL1 RSKR RYK SBK1 SBK2 SBK3 SCYL1 SCYL2 SCYL3 SGK1 SGK2 SGK3 SIK1 SIK2 SIK3 SLK SMG1 SNRK SPEG SRC SRMS SRPK3 STK10 STK11 STK16 STK17A STK17B STK24 STK25 STK26 STK3 STK31 STK32A STK32B STK32C STK33 STK35 STK36 STK38 STK38L STK39 STK4 STK40 STKLD1 STRADA STYK1 SYK TAOK1 TAOK2 TAOK3 TBCK TBK1 TEC TEK TESK1 TESK2 TEX14 TGFBR2 TIE1 TLK1 TLK2 TNIK TNK1 TNK2 TNNI3K TRIB1 TRIB2 TRIB3 TRIO TRPM6 TRPM7 TRRAP TSSK1B TSSK2 TSSK3 TSSK4 TSSK6 TTBK1 TTBK2 TTK TTN TXK TYK2 TYRO3 UHMK1 ULK1 ULK2 ULK3 ULK4 VRK1 VRK2 VRK3 WEE1 WEE2 WHR1 WNK1 WNK2 WNK3 WNK4 YES1 ZAP70

Column: MSB-16-e9813-s003.xlsx-Significant_hits_FDR_0_05-Significant_gene_lists_from_expansion_screening_by_the_cutoff_FDR_0_05
Caption: kinase genes that promote survival and/or proliferation of immature erythroblasts (Fig 5B and Table **EV2**)  Table EV2  Click here for additional data file
Genes (30): ATR BUB1 CDC7 CDK1 CDK7 CDK9 CHEK1 CLK2 CSNK1A1 CSNK2A1 DYRK1A JAK2 KIT MASTL MTOR OXSR1 PCNA PIM1 PKMYT1 PLK4 POLR2A POLR2D PRP4K RIOK1 RIOK2 RPA3 RPL9 SMG1 STK11 TRRAP

Column: MSB-16-e9813-s004.xlsx-Negative_hits_FDR_0_05-Gene
Caption: overrepresented in mature (Band3+) cells, representing candidates that inhibit maturation (Fig 5C and Table **EV3**)  Table EV3  Click here for additional data file
Genes (9): BRAF DYRK1A HIPK4 LYN MAPK1 MASTL PIM1 RAF1 TRRAP

Column: MSB-16-e9813-s004.xlsx-Positive_hits_FDR_0_05-Gene
Caption: overrepresented in mature (Band3+) cells, representing candidates that inhibit maturation (Fig 5C and Table **EV3**)  Table EV3  Click here for additional data file
Genes (5): HIPK1 NRBP1 OXSR1 RPS6KA1 TGFBR2

Column: MSB-16-e9813-s002.xlsx-SLCs-Gene
Caption: remarkable changes in metabolic requirements along the stages of maturation. As summarized in Table **EV1**  Table EV1  Click here for additional data file
Genes (68): NHERF1 NHERF2 SLC11A2 SLC12A2 SLC12A4 SLC12A6 SLC14A1 SLC16A1 SLC16A10 SLC16A3 SLC18B1 SLC19A1 SLC19A2 SLC1A4 SLC1A5 SLC20A2 SLC22A4 SLC25A10 SLC25A19 SLC25A21 SLC25A24 SLC25A29 SLC25A37 SLC25A42 SLC25A46 SLC26A2 SLC27A2 SLC27A3 SLC27A4 SLC29A1 SLC29A2 SLC2A1 SLC2A3 SLC2A4 SLC30A1 SLC30A6 SLC30A7 SLC30A9 SLC31A1 SLC35B2 SLC35E1 SLC35F3 SLC35F6 SLC38A10 SLC38A2 SLC38A5 SLC38A7 SLC38A9 SLC39A10 SLC39A11 SLC39A14 SLC39A8 SLC3A2 SLC43A1 SLC43A3 SLC44A1 SLC44A2 SLC45A3 SLC4A1 SLC4A7 SLC5A3 SLC5A6 SLC6A19 SLC6A8 SLC6A9 SLC7A1 SLC7A5 SLC9A7

Column: MSB-16-e9813-s002.xlsx-Marker_sets-Kown_marker_set
Caption: remarkable changes in metabolic requirements along the stages of maturation. As summarized in Table **EV1**  Table EV1  Click here for additional data file
Genes (27): ALAS1 BCAM CA1 CD34 CD36 CD38 CD44 CD47 CDC123 EPB41 FECH GATA1 GATA2 GYPA HBA1 HBB HBE1 HBG1 ICAM4 ITGA4 ITGB1 KIT KLF1 PTPRC RHAG SLC4A1 TFRC

Column: MSB-16-e9813-s002.xlsx-Marker_sets-Cluster_set
Caption: remarkable changes in metabolic requirements along the stages of maturation. As summarized in Table **EV1**  Table EV1  Click here for additional data file
Genes (18): ANXA1 ASAP1 BICRA CCNA2 CST7 GLUL GRSF1 IQSEC1 KLF13 MAK16 NAPB PHGDH PRC1 RRM2 SH3BGRL3 TK1 WDR36 YTHDF3

Column: MSB-16-e9813-s002.xlsx-Marker_sets-SLC_set
Caption: remarkable changes in metabolic requirements along the stages of maturation. As summarized in Table **EV1**  Table EV1  Click here for additional data file
Genes (18): NHERF1 SLC11A2 SLC12A6 SLC16A3 SLC1A5 SLC25A10 SLC25A21 SLC27A2 SLC29A1 SLC2A1 SLC30A1 SLC30A6 SLC30A9 SLC35B2 SLC3A2 SLC43A1 SLC4A1 SLC7A1
